Paper: PMC10540322
Source: Rummagene, which extracts columns of genes from supplementary tables. Genes are given as human symbols even where the study used another organism, and not in the table's order.

Column: 12872_2023_Article_3516.nxml--Genes
Caption: GEOquery package of R software was used to download TAAs expression profile dataset GSE9**1**  The 9 apoptosis regulators that were found to be differentially expressed between TAAs versus healthy samplesCASP6GZMBSPTA1DFFABCL2L1JUNPTPN13GADD45GAKT3
Genes (9): AKT3, BCL2L1, CASP6, DFFA, GADD45G, GZMB, JUN, PTPN13, SPTA1
